Gene lists read by software from the paper's tables and supplementary files (Rummagene). Names were converted to human gene symbols, whatever the organism studied; row order is not kept.

Genes (20): KIT, EP300, MLH1, MAML1, PTEN, ATM, FZD9, ATR, TP53, ERBB2, TCF7L2, ROCK2, MSH6, FANCA, EGFR, NOTCH3, CREBBP, FAT3, BRCA1, LRP5
Column: EMBJ-39-e104013-s006.xlsx-Table_EV4-Allelic_frequencies-Table_EV4_-_Allelic_frequencies_of_mutations_identified_by_targeted_sequencing_in_tissue_and_organoids
Caption: the tissue that was immediately frozen on the day of surgery (Fig 2A and **Table EV4**)  Table EV4  Click here for additional data file

Paper: PMC7073464
